Paper: PMC13683966
Source: Rummagene, which extracts columns of genes from supplementary tables. Genes are given as human symbols even where the study used another organism, and not in the table's order.

Column: CBIC-27-e70564-s001.pdf-2-Well_1
Genes (18): F11, GPANK1, ATP5PF, F3, F12, CLIC1, F5, F9, F10, F8, F7, MSH5, PRB3, F2, ARHGEF15, ELSPBP1, BAG6, C6orf47
